Paper: PMC12069675
Gene lists read by software from the paper's tables and supplementary files (Rummagene). Names were converted to human gene symbols, whatever the organism studied; row order is not kept.

Column: 42003_2025_8115_MOESM1_ESM.pdf-8-c_KLRC1
Genes (6): CXCR5 ICOS IL23R SLC4A10 FOXP3 PRF1

Column: 42003_2025_8115_MOESM1_ESM.pdf-17-Unnamed_17
Genes (5): CD160 S100A12 CLEC4C FCGR3A SIGLEC10
